Paper: PMC12690854
Source: Rummagene, which extracts columns of genes from supplementary tables. Genes are given as human symbols even where the study used another organism, and not in the table's order.

Column: 12864_2025_12382_MOESM2_ESM.pdf-0-gene
Genes (9): CSN2, CSN3, GHR, KIT, KRT27, MLPH, SLC45A2, TWIST1, TYRP1
